Paper: PMC8175086
Gene lists read by software from the paper's tables and supplementary files (Rummagene). Names were converted to human gene symbols, whatever the organism studied; row order is not kept.

Column: elife-64943-supp1.xlsx-human_kinome_gene_list-Official_Symbol
Caption: as described in the Materials and methods section. 464 protein kinase-encoding plasmids were got (**Supplementary file 1**)  Human kinome and the kinome plasmid library, related to Figure 1A, B, Figure 1—figure supplement 1A, B, and Figure 2A
Genes (536): AAK1 ABL1 ABL2 ABR ACVR1 ACVR1B ACVR1C ACVR2A ACVR2B ACVRL1 ADCK1 ADCK2 ADCK5 AKT1 AKT2 AKT3 ALK ALPK1 ALPK2 ALPK3 AMHR2 ANKK1 ARAF ATM ATR AURKA AURKB AURKC AXL BAZ1A BAZ1B BCKDK BCR BLK BLVRA BMP2K BMPR1A BMPR1B BMPR2 BMX BRAF BRD2 BRD3 BRD4 BRDT BRSK1 BRSK2 BTK BUB1 BUB1B CAMK1 CAMK1D CAMK1G CAMK2A CAMK2B CAMK2D CAMK2G CAMK4 CAMKK1 CAMKK2 CAMKV CASK CDC42BPA CDC42BPB CDC42BPG CDC7 CDK1 CDK10 CDK11A CDK11B CDK12 CDK13 CDK14 CDK15 CDK16 CDK17 CDK18 CDK19 CDK2 CDK20 CDK3 CDK4 CDK5 CDK6 CDK7 CDK8 CDK9 CDKL1 CDKL2 CDKL3 CDKL4 CDKL5 CERT1 CHEK1 CHEK2 CHUK CILK1 CIT CLK1 CLK2 CLK3 CLK4 COQ8A COQ8B CSF1R CSK CSNK1A1 CSNK1A1L CSNK1D CSNK1E CSNK1G1 CSNK1G2 CSNK1G3 CSNK2A1 CSNK2A2 DAPK1 DAPK2 DAPK3 DCLK1 DCLK2 DCLK3 DDR1 DDR2 DMPK DSTYK DYRK1A DYRK1B DYRK2 DYRK3 DYRK4 EEF2K EGFR EIF2AK1 EIF2AK2 EIF2AK3 EIF2AK4 EPHA1 EPHA10 EPHA2 EPHA3 EPHA4 EPHA5 EPHA6 EPHA7 EPHA8 EPHB1 EPHB2 EPHB3 EPHB4 EPHB6 ERBB2 ERBB3 ERBB4 ERN1 ERN2 FAM20A FAM20B FAM20C FASTK FER FES FGFR1 FGFR2 FGFR3 FGFR4 FGR FJX1 FLT1 FLT3 FLT4 FRK FYN GAK GASK1A GASK1B GRK1 GRK2 GRK3 GRK4 GRK5 GRK6 GRK7 GSK3A GSK3B GTF2F1 GUCY2C GUCY2D GUCY2F HASPIN HCK HIPK1 HIPK2 HIPK3 HIPK4 HUNK IGF1R IKBKB IKBKE ILK INSR INSRR IRAK1 IRAK2 IRAK3 IRAK4 ITK JAK1 JAK2 JAK3 KALRN KDR KIT KSR1 KSR2 LATS1 LATS2 LCK LIMK1 LIMK2 LMTK1 LMTK2 LMTK3 LRRK1 LRRK2 LTK LYN MAK MAP2K1 MAP2K2 MAP2K3 MAP2K4 MAP2K5 MAP2K6 MAP2K7 MAP3K1 MAP3K10 MAP3K11 MAP3K12 MAP3K13 MAP3K14 MAP3K15 MAP3K19 MAP3K2 MAP3K20 MAP3K21 MAP3K3 MAP3K4 MAP3K5 MAP3K6 MAP3K7 MAP3K8 MAP3K9 MAP4K1 MAP4K2 MAP4K3 MAP4K4 MAP4K5 MAPK1 MAPK10 MAPK11 MAPK12 MAPK13 MAPK14 MAPK15 MAPK3 MAPK4 MAPK6 MAPK7 MAPK8 MAPK9 MAPKAPK2 MAPKAPK3 MAPKAPK5 MARK1 MARK2 MARK3 MARK4 MAST1 MAST2 MAST3 MAST4 MASTL MATK MELK MERTK MET MINK1 MKNK1 MKNK2 MLKL MOK MOS MST1R MTOR MUSK MYLK MYLK2 MYLK3 MYLK4 MYO3A MYO3B NEK1 NEK10 NEK11 NEK2 NEK3 NEK4 NEK5 NEK6 NEK7 NEK8 NEK9 NIM1K NLK NME1 NME2 NME3 NME4 NME5 NME6 NME7 NME8 NME9 NPR1 NPR2 NRBP1 NRBP2 NRK NTRK1 NTRK2 NTRK3 NUAK1 NUAK2 OBSCN OXSR1 PAK1 PAK2 PAK3 PAK4 PAK5 PAK6 PAN3 PASK PBK PDGFRA PDGFRB PDIK1L PDK1 PDK2 PDK3 PDK4 PDPK1 PEAK1 PHKG1 PHKG2 PIK3R4 PIM1 PIM2 PIM3 PINK1 PKDCC PKMYT1 PKN1 PKN2 PKN3 PLK1 PLK2 PLK3 PLK4 PNCK POMK PRAG1 PRKAA1 PRKAA2 PRKACA PRKACB PRKACG PRKCA PRKCB PRKCD PRKCE PRKCG PRKCH PRKCI PRKCQ PRKCZ PRKD1 PRKD2 PRKD3 PRKDC PRKG1 PRKG2 PRKX PRP4K PSKH1 PSKH2 PTK2 PTK2B PTK6 PTK7 PXK RAF1 RET RIOK1 RIOK2 RIOK3 RIPK1 RIPK2 RIPK3 RIPK4 RNASEL ROCK1 ROCK2 ROR1 ROR2 ROS1 RPS6KA1 RPS6KA2 RPS6KA3 RPS6KA4 RPS6KA5 RPS6KA6 RPS6KB1 RPS6KB2 RPS6KC1 RPS6KL1 RSKR RYK SBK1 SBK2 SBK3 SCYL1 SCYL2 SCYL3 SGK1 SGK2 SGK3 SIK1 SIK2 SIK3 SLK SMG1 SNRK SPEG SRC SRMS SRPK1 SRPK2 SRPK3 STK10 STK11 STK16 STK17A STK17B STK24 STK25 STK26 STK3 STK31 STK32A STK32B STK32C STK33 STK35 STK36 STK38 STK38L STK39 STK4 STK40 STKLD1 STRADA STRADB STYK1 SYK TAF1 TAF1L TAOK1 TAOK2 TAOK3 TBCK TBK1 TEC TEK TESK1 TESK2 TEX14 TGFBR1 TGFBR2 TIE1 TLK1 TLK2 TNIK TNK1 TNK2 TNNI3K TP53RK TRIB1 TRIB2 TRIB3 TRIM24 TRIM28 TRIM33 TRIM66 TRIO TRPM6 TRPM7 TRRAP TSSK1B TSSK2 TSSK3 TSSK4 TSSK6 TTBK1 TTBK2 TTK TTN TXK TYK2 TYRO3 UHMK1 ULK1 ULK2 ULK3 ULK4 VRK1 VRK2 VRK3 WEE1 WHR1 WNK1 WNK2 WNK3 WNK4 YES1 ZAP70

Column: elife-64943-supp1.xlsx-plasmid_library_of_the_kinome-Official_Symbol; elife-64943-supp2.xlsx-Kinome_Atlas-Official_Symbol
Genes (464): AAK1 ABL1 ABL2 ABR ACVR1B ACVR1C ACVR2A ACVR2B ACVRL1 ADCK1 ADCK2 AKT1 AKT2 AKT3 ALK ALPK2 AMHR2 ANKK1 ARAF ATR AURKA AURKB AURKC AXL BCKDK BCR BLK BLVRA BMP2K BMPR1A BMPR1B BMPR2 BMX BRAF BRD2 BRD3 BRD4 BRDT BRSK1 BRSK2 BTK BUB1 BUB1B CAMK1 CAMK1D CAMK1G CAMK2A CAMK2B CAMK2D CAMK2G CAMK4 CAMKK1 CAMKK2 CAMKV CASK CDC42BPA CDC42BPB CDC42BPG CDC7 CDK1 CDK10 CDK12 CDK13 CDK14 CDK15 CDK16 CDK17 CDK18 CDK19 CDK2 CDK20 CDK3 CDK4 CDK5 CDK6 CDK7 CDK8 CDK9 CDKL1 CDKL2 CDKL3 CDKL4 CERT1 CHEK1 CHEK2 CILK1 CIT CLK1 CLK2 CLK3 CLK4 COQ8A COQ8B CSK CSNK1A1 CSNK1A1L CSNK1D CSNK1E CSNK1G1 CSNK1G3 CSNK2A1 CSNK2A2 DAPK1 DAPK2 DAPK3 DCLK2 DCLK3 DDR1 DDR2 DMPK DSTYK DYRK1A DYRK1B DYRK2 DYRK3 DYRK4 EEF2K EGFR EIF2AK1 EIF2AK2 EIF2AK3 EPHA1 EPHA10 EPHA2 EPHA3 EPHA4 EPHA5 EPHA6 EPHA8 EPHB1 EPHB3 EPHB6 ERBB2 ERBB3 ERBB4 ERN1 ERN2 FAM20A FAM20B FAM20C FASTK FES FGFR1 FGFR3 FGFR4 FGR FJX1 FLT4 FRK FYN GAK GASK1A GASK1B GRK1 GRK2 GRK3 GRK4 GRK6 GRK7 GSK3A GSK3B GTF2F1 GUCY2C GUCY2F HASPIN HCK HIPK1 HIPK2 HIPK3 HIPK4 IGF1R IKBKB IKBKE ILK INSR INSRR IRAK1 IRAK2 IRAK3 IRAK4 ITK JAK1 JAK3 KALRN KDR KIT KSR1 KSR2 LATS1 LATS2 LCK LIMK1 LIMK2 LMTK2 LRRK1 LYN MAK MAP2K1 MAP2K2 MAP2K3 MAP2K4 MAP2K5 MAP2K6 MAP2K7 MAP3K10 MAP3K11 MAP3K12 MAP3K13 MAP3K14 MAP3K15 MAP3K2 MAP3K20 MAP3K3 MAP3K5 MAP3K6 MAP3K7 MAP3K8 MAP3K9 MAP4K1 MAP4K2 MAP4K3 MAP4K4 MAP4K5 MAPK1 MAPK10 MAPK11 MAPK12 MAPK13 MAPK14 MAPK15 MAPK3 MAPK4 MAPK6 MAPK7 MAPK8 MAPK9 MAPKAPK2 MAPKAPK3 MAPKAPK5 MARK1 MARK2 MARK3 MARK4 MAST1 MAST2 MAST4 MASTL MATK MELK MERTK MET MINK1 MKNK1 MKNK2 MLKL MOK MOS MST1R MTOR MUSK MYLK3 MYO3B NEK1 NEK10 NEK11 NEK3 NEK4 NEK5 NEK6 NEK7 NEK8 NEK9 NIM1K NLK NME1 NME2 NME3 NME4 NME5 NME6 NME7 NME8 NPR2 NRBP1 NRBP2 NTRK1 NTRK2 NTRK3 NUAK2 OXSR1 PAK1 PAK2 PAK4 PAK5 PAK6 PAN3 PASK PBK PDGFRA PDGFRB PDK1 PDK2 PDK3 PDK4 PDPK1 PEAK1 PHKG1 PHKG2 PIK3R4 PIM1 PIM2 PIM3 PINK1 PKDCC PKMYT1 PKN1 PKN2 PKN3 PLK1 PLK2 PLK3 PLK4 PNCK POMK PRKAA1 PRKAA2 PRKACA PRKACB PRKACG PRKCA PRKCB PRKCD PRKCE PRKCG PRKCH PRKCI PRKCQ PRKCZ PRKD1 PRKD2 PRKD3 PRKG1 PRKG2 PRKX PRP4K PSKH1 PSKH2 PTK2 PTK2B PTK6 PTK7 PXK RAF1 RET RIOK1 RIOK2 RIOK3 RIPK1 RIPK2 RIPK3 RIPK4 RNASEL ROCK1 ROR1 ROR2 ROS1 RPS6KA1 RPS6KA2 RPS6KA3 RPS6KA4 RPS6KA5 RPS6KA6 RPS6KB1 RPS6KB2 RPS6KL1 RYK SBK1 SBK2 SCYL1 SCYL2 SCYL3 SGK1 SGK2 SGK3 SIK1 SIK3 SLK SNRK SPEG SRC SRMS SRPK1 SRPK2 SRPK3 STK10 STK11 STK16 STK17A STK17B STK24 STK25 STK26 STK3 STK31 STK32A STK32B STK32C STK33 STK36 STK38 STK38L STK39 STK4 STK40 STKLD1 STRADA STYK1 SYK TAF1 TAF1L TAOK1 TAOK2 TAOK3 TBCK TEC TEK TESK1 TESK2 TGFBR1 TGFBR2 TLK1 TLK2 TNIK TNK1 TNK2 TNNI3K TP53RK TRIB1 TRIB2 TRIB3 TRIM24 TSSK1B TSSK2 TSSK3 TSSK6 TTBK1 TTK TXK TYK2 TYRO3 UHMK1 ULK1 ULK2 ULK3 ULK4 VRK1 VRK2 VRK3 WEE1 WHR1 WNK2 WNK4 YES1 ZAP70

Column: elife-64943-supp1.xlsx-Additional_expression_plasmids-Official_Symbol
Genes (45): ACVR1B ACVR1C ACVRL1 BMP2K CDC42BPB CIT COQ8A EPHA10 EPHA6 FAM20A FASTK GASK1B GUCY2F HIPK2 IGF1R IRAK1 LRRK1 MAP3K11 MAP3K12 MAP3K13 MAP4K1 MAP4K2 MAP4K3 MAPK11 MINK1 MOK NEK9 NME3 NME4 NME7 PAK5 PDK2 PKN3 PLK2 PLK3 PRKD1 PTK7 SGK3 STK38L TAOK3 TEK TNK1 TRIB3 ULK4 WNK4

Column: elife-64943-supp3.xlsx-COMP_knowledge_high_confi-Official_Symbol
Caption: and KA annotated 18 kinases on top of COMPARTMENTS and HPA (Figure 2A and **Supplementary file 3**)  Coverage of the kinome by Kinome Atlas (KA) and databases, related to Figure 2A
Genes (429): AAK1 ABL1 ABL2 ABR ACVR1 ACVR1B ACVR1C ACVR2A ACVR2B ACVRL1 AKT1 AKT2 ALK ALPK1 AMHR2 ANKK1 ATM ATR AURKA AURKB AURKC AXL BAZ1A BCKDK BCR BLK BLVRA BMPR1A BMPR1B BMPR2 BMX BRD4 BRDT BRSK1 BRSK2 BTK BUB1 BUB1B CAMK1 CAMK1D CAMK2A CAMK2B CAMK2D CAMK2G CAMK4 CAMKK1 CAMKK2 CASK CDC42BPA CDC42BPB CDC42BPG CDC7 CDK1 CDK11A CDK11B CDK12 CDK13 CDK14 CDK16 CDK2 CDK4 CDK5 CDK6 CDK7 CDK8 CDK9 CDKL5 CERT1 CHEK1 CHEK2 CHUK CILK1 CIT CLK1 CLK2 CLK3 COQ8A COQ8B CSF1R CSK CSNK1A1 CSNK1A1L CSNK1D CSNK1E CSNK1G1 CSNK1G2 CSNK1G3 CSNK2A1 CSNK2A2 DAPK1 DAPK2 DAPK3 DCLK1 DCLK2 DDR1 DDR2 DMPK DSTYK DYRK1A DYRK1B DYRK2 DYRK3 EEF2K EGFR EIF2AK2 EIF2AK3 EIF2AK4 EPHA1 EPHA10 EPHA2 EPHA3 EPHA4 EPHA5 EPHA6 EPHA7 EPHA8 EPHB1 EPHB2 EPHB3 EPHB4 EPHB6 ERBB2 ERBB3 ERBB4 ERN1 FAM20A FAM20B FAM20C FER FES FGFR1 FGFR2 FGFR3 FGFR4 FGR FLT1 FLT3 FLT4 FRK FYN GAK GASK1A GASK1B GRK2 GRK3 GRK4 GRK5 GRK6 GSK3A GSK3B GTF2F1 GUCY2F HASPIN HCK HIPK1 HIPK2 IGF1R IKBKE INSR INSRR IRAK1 IRAK2 IRAK3 IRAK4 ITK JAK1 JAK2 JAK3 KALRN KDR KIT KSR1 LATS1 LATS2 LCK LIMK1 LIMK2 LMTK2 LRRK2 LTK LYN MAK MAP2K1 MAP2K2 MAP2K3 MAP2K4 MAP2K7 MAP3K1 MAP3K10 MAP3K11 MAP3K12 MAP3K13 MAP3K14 MAP3K20 MAP3K3 MAP3K4 MAP3K5 MAP3K7 MAP4K1 MAP4K2 MAP4K4 MAP4K5 MAPK1 MAPK10 MAPK11 MAPK12 MAPK13 MAPK14 MAPK15 MAPK3 MAPK4 MAPK6 MAPK7 MAPK8 MAPK9 MAPKAPK2 MAPKAPK3 MAPKAPK5 MARK1 MARK2 MARK3 MARK4 MASTL MATK MELK MERTK MET MINK1 MKNK1 MKNK2 MLKL MOK MOS MST1R MTOR MUSK MYLK MYLK2 MYLK3 MYO3A NEK1 NEK11 NEK2 NEK3 NEK4 NEK6 NEK7 NEK9 NLK NME1 NME2 NME3 NME4 NME6 NME7 NPR1 NPR2 NRBP1 NRBP2 NTRK1 NTRK2 NTRK3 OXSR1 PAK1 PAK2 PAK3 PAK4 PAK5 PAK6 PAN3 PASK PBK PDGFRA PDGFRB PDK1 PDK2 PDK3 PDK4 PDPK1 PEAK1 PHKG1 PIK3R4 PIM1 PINK1 PKDCC PKMYT1 PKN1 PKN2 PKN3 PLK1 PLK2 PLK3 PLK4 PRAG1 PRKAA1 PRKAA2 PRKACA PRKACB PRKACG PRKCA PRKCB PRKCD PRKCE PRKCG PRKCH PRKCI PRKCQ PRKD1 PRKD2 PRKDC PRKG1 PRKG2 PRKX PRP4K PSKH1 PTK2 PTK2B PTK6 PTK7 PXK RAF1 RET RIOK1 RIOK2 RIOK3 RIPK1 RIPK2 RIPK3 RIPK4 RNASEL ROCK1 ROCK2 ROR1 ROR2 ROS1 RPS6KA1 RPS6KA2 RPS6KA3 RPS6KA4 RPS6KA5 RPS6KB1 RPS6KB2 RPS6KC1 RYK SCYL1 SCYL2 SCYL3 SGK1 SGK2 SGK3 SIK2 SLK SMG1 SNRK SPEG SRC SRMS SRPK1 SRPK2 STK10 STK11 STK17A STK17B STK24 STK25 STK26 STK3 STK35 STK36 STK38 STK38L STK4 STRADA STRADB STYK1 SYK TAF1 TAF1L TAOK1 TAOK2 TBCK TBK1 TEC TEK TESK1 TESK2 TEX14 TGFBR1 TGFBR2 TLK1 TLK2 TNIK TNK1 TNK2 TNNI3K TP53RK TRIB1 TRIB2 TRIB3 TRIM24 TRIM28 TRIM33 TRIM66 TRIO TRPM6 TRPM7 TRRAP TSSK2 TSSK6 TTBK2 TTK TTN TXK TYK2 TYRO3 UHMK1 ULK1 ULK2 ULK3 VRK1 VRK2 VRK3 WHR1 WNK1 WNK2 WNK3 WNK4 YES1 ZAP70

Column: elife-64943-supp3.xlsx-HPA_main-Official_Symbol
Caption: and KA annotated 18 kinases on top of COMPARTMENTS and HPA (Figure 2A and **Supplementary file 3**)  Coverage of the kinome by Kinome Atlas (KA) and databases, related to Figure 2A
Genes (438): AAK1 ABL1 ABL2 ABR ACVR1 ACVR1B ACVR2A ACVR2B ADCK1 ADCK2 ADCK5 AKT1 AKT2 AKT3 ALK ALPK1 ALPK2 ALPK3 AMHR2 ARAF ATM ATR AURKA AURKB AXL BAZ1A BAZ1B BCKDK BCR BLK BLVRA BMP2K BMPR1A BMPR2 BMX BRAF BRD2 BRD3 BRD4 BRSK1 BRSK2 BTK BUB1 BUB1B CAMK1 CAMK1D CAMK2A CAMK2B CAMK2D CAMK2G CAMK4 CAMKK1 CAMKK2 CAMKV CASK CDC42BPA CDC42BPG CDC7 CDK1 CDK10 CDK11A CDK11B CDK12 CDK13 CDK14 CDK15 CDK16 CDK17 CDK18 CDK19 CDK2 CDK20 CDK3 CDK4 CDK5 CDK6 CDK8 CDK9 CDKL1 CDKL2 CDKL3 CDKL5 CERT1 CHEK1 CHEK2 CHUK CILK1 CIT CLK1 CLK2 CLK3 CLK4 COQ8A COQ8B CSF1R CSK CSNK1A1 CSNK1A1L CSNK1D CSNK1E CSNK1G1 CSNK1G2 CSNK2A1 DAPK1 DAPK2 DAPK3 DCLK1 DDR1 DDR2 DMPK DSTYK DYRK1A DYRK1B DYRK2 DYRK3 DYRK4 EEF2K EGFR EIF2AK1 EIF2AK2 EIF2AK4 EPHA2 EPHA3 EPHA6 EPHB1 EPHB2 EPHB6 ERBB2 ERBB3 FAM20B FAM20C FASTK FER FES FGFR2 FGFR3 FGR FJX1 FLT1 FLT3 FLT4 FRK FYN GAK GASK1A GASK1B GRK2 GRK3 GRK4 GRK5 GRK6 GSK3A GSK3B GTF2F1 GUCY2C HASPIN HCK HIPK1 HIPK2 HIPK3 HUNK IGF1R IKBKB IKBKE ILK INSR IRAK1 IRAK2 IRAK3 IRAK4 JAK2 JAK3 KALRN KDR KIT LATS1 LATS2 LCK LIMK1 LIMK2 LMTK1 LMTK2 LMTK3 LRRK1 LRRK2 LTK LYN MAP2K1 MAP2K2 MAP2K3 MAP2K4 MAP2K5 MAP2K6 MAP2K7 MAP3K1 MAP3K10 MAP3K11 MAP3K12 MAP3K13 MAP3K14 MAP3K15 MAP3K19 MAP3K2 MAP3K20 MAP3K21 MAP3K3 MAP3K4 MAP3K5 MAP3K6 MAP3K7 MAP3K8 MAP3K9 MAP4K1 MAP4K2 MAP4K3 MAP4K5 MAPK11 MAPK12 MAPK13 MAPK14 MAPK15 MAPK3 MAPK4 MAPK6 MAPK7 MAPKAPK2 MAPKAPK3 MAPKAPK5 MARK2 MARK4 MAST1 MAST2 MAST3 MAST4 MASTL MATK MERTK MET MKNK1 MKNK2 MOK MST1R MTOR MYLK MYLK2 MYLK3 MYLK4 MYO3A NEK1 NEK10 NEK11 NEK2 NEK3 NEK4 NEK6 NEK7 NEK9 NIM1K NLK NME1 NME2 NME3 NME4 NME5 NME6 NME7 NPR1 NRBP1 NRBP2 NRK NTRK1 NTRK2 NTRK3 NUAK1 NUAK2 OBSCN OXSR1 PAK1 PAK2 PAK3 PAK4 PAK5 PAK6 PASK PBK PDGFRA PDGFRB PDIK1L PDK1 PDK2 PDK3 PDPK1 PHKG2 PIK3R4 PIM1 PIM2 PIM3 PKMYT1 PKN1 PKN2 PKN3 PLK2 PLK4 PNCK POMK PRKAA1 PRKAA2 PRKACA PRKACB PRKACG PRKCA PRKCB PRKCD PRKCE PRKCH PRKCI PRKCQ PRKCZ PRKD1 PRKD2 PRKD3 PRKDC PRKG1 PRKX PRP4K PSKH1 PSKH2 PTK2 PTK2B PTK6 PXK RAF1 RET RIOK1 RIOK2 RIOK3 RIPK1 RIPK2 RNASEL ROCK2 ROR1 ROS1 RPS6KA1 RPS6KA2 RPS6KA3 RPS6KA4 RPS6KA5 RPS6KA6 RPS6KB1 RPS6KB2 RPS6KC1 RPS6KL1 RSKR RYK SBK3 SCYL1 SCYL3 SGK1 SGK2 SGK3 SIK1 SIK2 SIK3 SLK SMG1 SNRK SPEG SRC SRMS SRPK1 SRPK2 STK10 STK11 STK16 STK17A STK17B STK24 STK26 STK3 STK32A STK32B STK33 STK35 STK36 STK38 STK38L STK39 STK4 STK40 STRADA STRADB STYK1 SYK TAF1 TAOK1 TAOK2 TAOK3 TBCK TBK1 TEC TEK TESK2 TEX14 TGFBR1 TGFBR2 TLK1 TNIK TNK1 TNK2 TRIB1 TRIB2 TRIB3 TRIM24 TRIM28 TRIM33 TRIM66 TRIO TRPM7 TRRAP TSSK3 TSSK4 TTBK1 TTBK2 TTK TXK TYK2 UHMK1 ULK1 ULK4 VRK1 VRK2 VRK3 WEE1 WHR1 WNK1 WNK2 WNK3 YES1

Column: elife-64943-supp3.xlsx-18_unique_in_KA-Official_Symbol
Caption: and KA annotated 18 kinases on top of COMPARTMENTS and HPA (Figure 2A and **Supplementary file 3**)  Coverage of the kinome by Kinome Atlas (KA) and databases, related to Figure 2A
Genes (18): CAMK1G DCLK3 ERN2 GRK1 GRK7 HIPK4 KSR2 MYO3B NEK5 NEK8 NME8 SBK1 SBK2 SRPK3 STK31 STK32C STKLD1 TSSK1B

Column: elife-64943-fig7-figsupp1-data2.xlsx-merge_with_MitoCarta2_0-Symbol
Caption: Raw data for Figure 7—figure supplement 1J
Genes (84): ABCD3 AIFM1 ATAD3A ATAD3B ATP5F1A ATP5F1C CCT7 CYC1 DAP3 DDX28 DHX30 DNAJA3 ERAL1 FASN FKBP8 HADHA HSPA9 HSPD1 IMMT LRPPRC MOK MRM3 MRPL1 MRPL11 MRPL19 MRPL2 MRPL22 MRPL3 MRPL38 MRPL4 MRPL44 MRPL49 MRPS11 MRPS14 MRPS15 MRPS18A MRPS18B MRPS2 MRPS22 MRPS23 MRPS24 MRPS25 MRPS27 MRPS28 MRPS34 MRPS35 MRPS5 MRPS7 MRPS9 NDUFA5 NDUFS2 NDUFS3 PDPR PGAM5 PHB2 PMPCB PSMA6 PTCD3 RARS2 RCN2 RHOT2 RMDN3 RPL10A RPL35A RPS14 SLC16A1 SLC25A1 SLC25A10 SLC25A11 SLC25A12 SLC25A13 SLC25A22 SLC25A3 SLC25A4 SLC25A5 SLC25A6 SQOR SSBP1 TFB1M TIMM50 TIMM8B TRMT10C TUFM YME1L1

Column: elife-64943-supp2.xlsx-Revised_kinases-Classification
Caption: points were assigned to each kinase to reflect their distribution across the 10 compartments (**Supplementary file 2**)  Summary of the Kinome Atlas, related to Figure 1E–G, Figure 1—figure supplement 1D, and Figure 2—figure supplement 1C
Genes (27): ACVR1B ACVR1C ACVRL1 CDC42BPB COQ8A EPHA10 EPHA6 FAM20A IGF1R IRAK1 MAP3K11 MAP4K1 MAP4K2 MAP4K3 MINK1 NME4 PAK4 PDK2 PKN3 PRKCH PRKD1 PTK7 ROR1 SGK3 STK38L TEK TYRO3

Column: elife-64943-supp5.xlsx-KA-HPA_matched-Official_Symbol
Caption: compared with HPA, a higher ratio of kinases exhibited different localizations (Figure 2E and **Supplementary file 5**)  Kinome Atlas (KA) in comparison with Human Protein Atlas (HPA), related to Figure 2E, F, Figure 2—figure supplement 1D, E
Genes (163): ACVR2B ALPK2 ATR AURKA AURKB AXL BCKDK BCR BRD2 BRD3 BRD4 BTK BUB1B CAMK1 CAMK1D CAMKK1 CAMKK2 CDC7 CDK1 CDK10 CDK12 CDK13 CDK14 CDK15 CDK16 CDK19 CDK3 CDK4 CDK8 CDK9 CDKL3 CHEK1 CHEK2 CILK1 CLK1 CLK2 CLK3 COQ8A COQ8B CSK CSNK1A1 CSNK1A1L CSNK1E CSNK2A1 DDR1 DMPK DYRK1B DYRK2 EIF2AK2 EPHA3 EPHB1 ERBB2 FAM20B FAM20C FES FGR GAK GSK3A GTF2F1 HASPIN HIPK2 IKBKB IKBKE JAK3 KALRN LIMK1 LIMK2 LMTK2 LRRK1 LYN MAP2K1 MAP2K2 MAP2K3 MAP2K6 MAP2K7 MAP3K10 MAP3K14 MAP3K2 MAP3K5 MAP3K7 MAP3K8 MAP4K5 MAPK15 MAPKAPK3 MAPKAPK5 MARK2 MARK4 MAST2 MAST4 MASTL MERTK MET MST1R MTOR NEK1 NEK4 NEK6 NEK7 NME1 NME2 NME4 NME5 NRBP1 NRBP2 NUAK2 OXSR1 PAK1 PASK PDK1 PDK2 PDK3 PHKG2 PIM3 PLK2 PLK4 PRKAA1 PRKAA2 PRKACB PRKACG PRKCA PRKD1 PRKG1 PRP4K PSKH1 PTK2B RIOK1 RIOK2 RIOK3 RIPK1 RIPK2 RNASEL RPS6KA4 RPS6KA6 SCYL1 SGK3 SIK1 SLK SRC SRPK1 SRPK2 STK11 STK17A STK24 STK36 STK38 STRADA TEK TLK1 TRIB2 TRIB3 TRIM24 TTBK1 TTK UHMK1 ULK1 ULK4 VRK1 VRK2 VRK3 WEE1 WHR1 WNK2 YES1

Column: elife-64943-supp5.xlsx-KA-HPA_unmatched-Official_Symbol
Genes (172): ABL1 ABL2 ABR ACVR1B ACVR2A ADCK1 ADCK2 AKT1 AKT2 AKT3 AMHR2 ARAF BLK BMP2K BMPR1A BRAF BRSK1 BRSK2 BUB1 CAMK2A CAMK2B CAMK2D CAMK2G CAMKV CASK CDC42BPA CDC42BPG CDK18 CDK2 CDK20 CDK5 CDK6 CDKL1 CDKL2 CERT1 CIT CLK4 CSNK1D CSNK1G1 DAPK1 DAPK2 DSTYK DYRK1A DYRK3 DYRK4 EEF2K EIF2AK1 EPHA2 EPHA6 EPHB6 ERBB3 FASTK FJX1 FRK FYN GASK1A GASK1B GRK2 GRK3 GRK4 GRK6 GSK3B GUCY2C HIPK1 HIPK3 IGF1R ILK IRAK1 IRAK2 KIT LATS1 LATS2 LCK MAP2K4 MAP2K5 MAP3K11 MAP3K12 MAP3K13 MAP3K15 MAP3K20 MAP3K3 MAP3K9 MAP4K2 MAP4K3 MAPK11 MAPK12 MAPK13 MAPK14 MAPK3 MAPK4 MAPK6 MAPK7 MAPKAPK2 MAST1 MATK MKNK1 MKNK2 MOK MYLK3 NEK10 NEK11 NEK3 NEK9 NIM1K NLK NME3 NME6 NME7 NTRK2 PAK2 PAK4 PAK5 PAK6 PBK PDGFRB PDPK1 PIK3R4 PIM1 PIM2 PKMYT1 PKN1 PKN2 PKN3 POMK PRKACA PRKCB PRKCD PRKCH PRKCI PRKCQ PRKCZ PRKD2 PRKX PSKH2 PTK2 RAF1 RET ROR1 ROS1 RPS6KA2 RPS6KA3 RPS6KA5 RPS6KL1 RYK SCYL3 SGK1 SGK2 SIK3 SNRK SPEG STK10 STK16 STK17B STK3 STK32B STK38L STK39 STK4 STK40 STYK1 TAF1 TAOK1 TAOK3 TBCK TEC TGFBR2 TNIK TNK1 TNK2 TRIB1 TSSK3 TYK2

Column: elife-64943-supp5.xlsx-KA-HPA_sup_enh_matched-Official_Symbol
Genes (105): ATR AURKB AXL BCKDK BRD2 BRD4 BTK BUB1B CAMKK1 CAMKK2 CDC7 CDK1 CDK12 CDK13 CDK14 CDK4 CHEK1 CHEK2 CILK1 CLK1 CLK2 CLK3 COQ8A COQ8B CSNK1A1 CSNK2A1 DYRK1B DYRK2 EIF2AK2 EPHA3 EPHB1 ERBB2 FAM20B GAK GTF2F1 HASPIN HIPK2 IKBKE LIMK1 LIMK2 LRRK1 LYN MAP2K1 MAP2K2 MAP2K3 MAP2K6 MAP3K2 MAP3K5 MAP3K7 MAP3K8 MAPKAPK3 MAPKAPK5 MARK2 MARK4 MASTL MET NEK1 NEK4 NEK6 NEK7 NME1 NME2 NME4 NRBP1 OXSR1 PAK1 PASK PDK1 PDK2 PDK3 PHKG2 PIM3 PLK4 PRKAA1 PRKAA2 PRKCA PRKD1 PRP4K PTK2B RIPK1 RIPK2 RNASEL RPS6KA4 RPS6KA6 SCYL1 SGK3 SRC SRPK1 SRPK2 STK11 STK17A STK24 STK36 STRADA TEK TLK1 TRIB3 TRIM24 TTBK1 UHMK1 VRK1 VRK2 VRK3 WHR1 YES1

Column: elife-64943-supp5.xlsx-KA-HPA_sup_enh_unmatched-Official_Symbol
Genes (74): ABL1 ABL2 AKT1 AKT2 AKT3 AMHR2 BMP2K BRSK1 BUB1 CAMK2B CDC42BPG CDK2 CDK20 CDK5 CDK6 CDKL1 CDKL2 CERT1 CSNK1G1 DAPK2 DYRK3 DYRK4 EIF2AK1 EPHA2 EPHA6 FRK FYN GASK1A GRK4 GSK3B HIPK3 ILK IRAK1 KIT LATS2 MAP3K11 MAP3K20 MAPK14 MAPK6 MAPK7 MAPKAPK2 MKNK1 MKNK2 MOK NEK11 NLK PAK4 PAK6 PDGFRB PIM1 PKMYT1 PKN1 PKN2 PRKCB PRKCD PRKCI PRKCQ PRKCZ PRKD2 PRKX PTK2 RAF1 RPS6KA2 RPS6KA5 SGK1 SGK2 SIK3 STK39 STK4 STK40 TAF1 TEC TGFBR2 TNIK

Column: elife-64943-supp6.xlsx-KA_not_match_COMP-Official_Symbol
Caption: Among them, KA confirmed 20 HPA-documented localization and 90 COMPARTMENTS-documented localization (Figure 2G and **Supplementary file 6**)  Analysis of kinases uniquely annotated by Kinome Atlas (KA), related to Figure 2G,H and Figure 3
Genes (41): ANKK1 AURKC BMPR1B CAMKK2 CSNK1A1 CSNK1G3 EPHA10 EPHA8 ERBB4 FAM20A FGR GSK3A GUCY2F ITK KALRN LIMK2 LMTK2 MAP2K1 MAP3K7 MAPKAPK3 MELK MET MOS MST1R MUSK NEK7 NPR2 NRBP1 OXSR1 PAN3 PDK1 PLK3 PRKACB PRKD1 PTK7 RIPK1 RIPK4 TRIB2 TSSK6 TYRO3 WNK4

Column: elife-64943-supp6.xlsx-KA_not_match_HPA-Official_Symbol
Genes (128): ABL1 ABL2 ABR ACVR1B ADCK1 ADCK2 AKT1 AKT2 AKT3 ARAF BMP2K BMPR1A BRAF CAMK2A CAMK2B CAMK2D CAMK2G CAMKV CASK CDC42BPA CDK18 CDK20 CDK5 CDK6 CDKL1 CDKL2 CLK4 CSNK1D DAPK1 DAPK2 DSTYK DYRK1A DYRK3 DYRK4 EEF2K EIF2AK1 EPHB6 ERBB3 FASTK FJX1 FYN GASK1A GRK2 GRK3 GRK4 GRK6 GSK3B GUCY2C HIPK1 HIPK3 IGF1R ILK IRAK1 IRAK2 KIT LATS1 LCK MAP2K4 MAP2K5 MAP3K15 MAP3K3 MAP3K9 MAP4K3 MAPK12 MAPK13 MAPK14 MAPK3 MAPK4 MAPK6 MAPK7 MAPKAPK2 MAST1 MATK MKNK1 MKNK2 MYLK3 NEK10 NEK9 NIM1K NME6 NME7 NTRK2 PAK2 PBK PDGFRB PDPK1 PIK3R4 PIM1 PIM2 PKMYT1 PKN1 PKN2 POMK PRKCB PRKCD PRKCI PRKCQ PRKCZ PRKD2 PRKX PSKH2 PTK2 RAF1 RPS6KA3 RPS6KA5 RPS6KL1 RYK SCYL3 SGK1 SGK2 SIK3 STK16 STK17B STK3 STK32B STK39 STK4 STK40 TAOK1 TAOK3 TBCK TGFBR2 TNIK TNK1 TNK2 TRIB1 TSSK3 TYK2

Column: elife-64943-supp6.xlsx-KA_match_neither_COMP_nor_HPA-Official_Symbol
Genes (44): ACVR2A AMHR2 BLK BRSK1 BRSK2 BUB1 CDC42BPG CDK2 CERT1 CIT CSNK1G1 EPHA2 EPHA6 FRK GASK1B LATS2 MAP3K11 MAP3K12 MAP3K13 MAP3K20 MAP4K2 MAPK11 MOK NEK11 NEK3 NLK NME3 PAK4 PAK5 PAK6 PKN3 PRKACA PRKCH RET ROR1 ROS1 RPS6KA2 SNRK SPEG STK10 STK38L STYK1 TAF1 TEC

Column: elife-64943-supp6.xlsx-Prediction_by_PSORT-Official_Symbol; elife-64943-supp6.xlsx-Prediction_by_YLoc-Official_Symbol; elife-64943-supp6.xlsx-Analysis_of_new_localizations-Official_Symbol
Genes (103): ACVR2A ADCK1 ADCK2 AKT3 AMHR2 ANKK1 ARAF AURKC BLK BMP2K BMPR1B BRAF BRSK1 BRSK2 BUB1 CAMKV CDC42BPG CDK18 CDK2 CDK20 CDKL1 CDKL2 CERT1 CIT CLK4 CSNK1G1 CSNK1G3 DYRK4 EIF2AK1 EPHA10 EPHA2 EPHA6 EPHA8 ERBB4 FAM20A FASTK FJX1 FRK GASK1B GUCY2C GUCY2F HIPK3 ILK ITK LATS2 MAP2K5 MAP3K11 MAP3K12 MAP3K13 MAP3K15 MAP3K20 MAP3K9 MAP4K2 MAP4K3 MAPK11 MAST1 MELK MOK MOS MUSK NEK10 NEK11 NEK3 NIM1K NLK NME3 NPR2 PAK4 PAK5 PAK6 PAN3 PIM2 PKN3 PLK3 POMK PRKACA PRKCH PRKCZ PSKH2 PTK7 RET RIPK4 ROR1 ROS1 RPS6KA2 RPS6KL1 SIK3 SNRK SPEG STK10 STK16 STK32B STK38L STK39 STK40 STYK1 TAF1 TAOK3 TEC TSSK3 TSSK6 TYRO3 WNK4

Column: elife-64943-supp4.xlsx-KA-COMP_matched-Official_Symbol
Caption: Comparison between revised KA and COMPARTMENTS revealed 74.8% localizations were consistent (Figure 2C and **Supplementary file 4**)  Kinome Atlas (KA) in comparison with COMPARTMENTS, related to Figure 2C, D
Genes (252): ABL1 ABL2 ABR ACVR1B ACVR1C ACVR2B ACVRL1 AKT1 AKT2 ATR AURKA AURKB AXL BCKDK BCR BMPR1A BRD4 BRDT BTK BUB1B CAMK1 CAMK1D CAMK2A CAMK2B CAMK2D CAMK2G CAMKK1 CASK CDC42BPA CDC42BPB CDC7 CDK1 CDK12 CDK13 CDK14 CDK16 CDK4 CDK5 CDK6 CDK7 CDK8 CDK9 CHEK1 CHEK2 CILK1 CLK1 CLK2 CLK3 COQ8A COQ8B CSK CSNK1A1L CSNK1D CSNK1E CSNK2A1 CSNK2A2 DAPK1 DAPK2 DCLK2 DDR1 DMPK DSTYK DYRK1A DYRK1B DYRK2 DYRK3 EEF2K EIF2AK2 EIF2AK3 EPHA1 EPHA3 EPHA4 EPHA5 EPHB1 EPHB3 EPHB6 ERBB2 ERBB3 ERN1 FAM20B FAM20C FES FGFR4 FYN GAK GASK1A GRK2 GRK3 GRK4 GRK6 GSK3B GTF2F1 HASPIN HIPK1 HIPK2 IGF1R IKBKE IRAK1 IRAK2 JAK1 JAK3 KIT KSR1 LATS1 LCK LIMK1 LYN MAK MAP2K2 MAP2K3 MAP2K4 MAP2K7 MAP3K10 MAP3K14 MAP3K3 MAP3K5 MAP4K4 MAP4K5 MAPK1 MAPK10 MAPK12 MAPK13 MAPK14 MAPK15 MAPK3 MAPK4 MAPK6 MAPK7 MAPK8 MAPK9 MAPKAPK2 MAPKAPK5 MARK2 MARK3 MARK4 MASTL MATK MERTK MINK1 MKNK1 MKNK2 MLKL MTOR MYLK3 NEK1 NEK4 NEK6 NEK9 NME1 NME2 NME4 NME6 NME7 NRBP2 NTRK2 PAK1 PAK2 PASK PBK PDGFRB PDK2 PDK3 PDK4 PDPK1 PHKG1 PIK3R4 PIM1 PINK1 PKDCC PKMYT1 PKN1 PKN2 PLK1 PLK2 PLK4 PRKAA1 PRKAA2 PRKACG PRKCA PRKCB PRKCD PRKCG PRKCI PRKCQ PRKD2 PRKG1 PRKX PRP4K PSKH1 PTK2 PTK2B RAF1 RIOK1 RIOK2 RIOK3 RIPK2 RIPK3 RNASEL ROCK1 ROR2 RPS6KA3 RPS6KA4 RPS6KA5 RYK SCYL1 SCYL2 SCYL3 SGK1 SGK2 SGK3 SLK SRC SRPK1 SRPK2 STK11 STK17A STK17B STK24 STK25 STK3 STK36 STK38 STK4 STRADA TAOK1 TBCK TEK TESK1 TGFBR2 TLK1 TLK2 TNIK TNK1 TNK2 TP53RK TRIB1 TRIB3 TRIM24 TSSK2 TTK TYK2 UHMK1 ULK1 ULK2 ULK3 VRK1 VRK2 VRK3 WHR1 WNK2 YES1 ZAP70

Column: elife-64943-supp4.xlsx-KA-COMP_unmatched-Official_Symbol
Genes (85): ACVR2A AMHR2 ANKK1 AURKC BLK BMPR1B BRSK1 BRSK2 BUB1 CAMKK2 CDC42BPG CDK2 CERT1 CIT CSNK1A1 CSNK1G1 CSNK1G3 EPHA10 EPHA2 EPHA6 EPHA8 ERBB4 FAM20A FGR FRK GASK1B GSK3A GUCY2F ITK KALRN LATS2 LIMK2 LMTK2 MAP2K1 MAP3K11 MAP3K12 MAP3K13 MAP3K20 MAP3K7 MAP4K2 MAPK11 MAPKAPK3 MELK MET MOK MOS MST1R MUSK NEK11 NEK3 NEK7 NLK NME3 NPR2 NRBP1 OXSR1 PAK4 PAK5 PAK6 PAN3 PDK1 PKN3 PLK3 PRKACA PRKACB PRKCH PRKD1 PTK7 RET RIPK1 RIPK4 ROR1 ROS1 RPS6KA2 SNRK SPEG STK10 STK38L STYK1 TAF1 TEC TRIB2 TSSK6 TYRO3 WNK4
